Gene lists read by software from the paper's tables and supplementary files (Rummagene). Names were converted to human gene symbols, whatever the organism studied; row order is not kept.

Genes (147): AASS ABCA1 ADAM12 ADAMTS18 ADAMTS6 ANO6 AP3B1 ARHGAP42 ARMCX1 ASPN B3GALNT1 B3GLCT B4GALT6 BEX5 BGN BLVRB BOC CASP8 CCDC74A CCDC74B CCL2 CD82 CLIC1 CLMP CLYBL COL4A1 COL5A1 COL6A2 COMMD7 CORIN CPS1 CREB3L2 CRHBP CSGALNACT1 CUL4B CYBRD1 DDX27 DIAPH2 DMKN DRAM1 EFHC2 ELF4 EMP3 EOLA2 ERAP1 FAM110C FBL FGFR1 FMO4 FN1 GATA6 GCNT4 GDPD2 GOLGA8K GSN GUCY1A1 GULP1 GXYLT2 GYPC HEPH HHIP HLA-B HTR2C IER3 IFIT1 IGBP1 IGDCC3 IGF2 INSM1 ITGA5 ITGB8 JADE3 KEL KRT8 LHX1 LHX5 LIPA LMX1A LOXL1 LPAR1 LRIG3 LRP4 LUM MAMDC2 MANEA MAP7D3 MDFIC MYO10 NIBAN1 NID2 NMB NMRK1 NR3C1 NTS OLFM3 OLFML3 OLIG3 OR5P2 OVCH2 PALMD PCDH18 PCDHB15 PDE5A PDIA5 PGM5 PHLDB2 PLSCR1 PMAIP1 PMP22 PREX2 PRLR PRRX1 PTCH1 PTGER4 PTGFRN PTPN13 RBMX2 RFTN2 ROBO1 ROR1 RP2 RPGR S100A11 S1PR1 SEC24D SELENOP SETBP1 SLC16A2 SLC1A5 SLC35E3 SOX3 SOX6 SRPX2 SST SULT1C2 SVIL TAGLN TMEM132C TMEM132D TNC TNFRSF19 TPM1 UPRT VCAM1 VCAN WNT2B ZDHHC9
Column: mmc5.xlsx-156genesDys_17F_GFPvs37NGFP_17F-Gene
Caption: differentiations per genotype. Enriched pathways were selected according to a Benjamini-Hochberg FDR of 0.01 (**Table S5**)  Table S5. Relative Expression of Annotated Genes Dysregulated in Control and APP Variant Hippocampal Neurons upon ND1 Gene Delivery

Genes (653): ABAT ABHD17B ABHD6 ABI1 ABR ACTG1 ACTN1 ACTN2 ACTR2 ADAM10 ADD2 ADD3 ADGRL1 ADGRL3 ADNP AGRN AKAP7 AKAP9 AKR1A1 AKT1 ALCAM ALS2 AMPH ANAPC2 ANK2 ANK3 ANXA1 AP2B1 AP3B1 AP3B2 AP3D1 AP3M1 AP3M2 AP3S1 APBA1 APBA2 APBB1 APOE APP ARF4 ARF6 ARFGAP1 ARHGAP32 ARHGEF2 ARHGEF9 ARID1B ARPC2 ARPC5L ARRB1 ARRB2 ATAD1 ATCAY ATP1A1 ATP1A2 ATP1A3 ATP2A2 ATP2B1 ATP2B2 ATP2B4 ATP6V0D1 ATP6V1G2 ATXN3 BAIAP2 BCAN BCL10 BCL2L1 BCR BDNF BIN1 BLOC1S1 BLOC1S2 BLOC1S3 BLOC1S4 BLOC1S5 BLOC1S6 BMPR2 BNIP3 BRSK1 BRSK2 C1QBP CA2 CACNA2D2 CACNB1 CACNB3 CACNG8 CADM1 CADM2 CADM3 CADPS CALB1 CALB2 CALM1 CAMK1 CAMK2A CAMK2B CAMK4 CAMKV CANX CAP2 CAPRIN1 CASK CAST CBARP CD81 CDC42 CDH13 CDH2 CDK16 CDK5 CELF4 CHMP2B CLCN3 CLSTN1 CLSTN3 CLTA CLTB CLU CNN3 CNP CNR1 CNTN1 CNTNAP1 COMT COPS4 COPS5 CORO1A CPE CPEB2 CPEB4 CPLX1 CPLX2 CPNE6 CPT1C CREB1 CRH CRKL CRTC1 CRYAB CTBP1 CTBP2 CTNNA2 CTNNB1 CTNND1 CTNND2 CTTNBP2 CYFIP1 CYFIP2 DAB2IP DAG1 DARS1 DBN1 DBNL DCC DCLK1 DCTN1 DGKE DGKZ DLG1 DLG2 DLG3 DLG4 DLG5 DLGAP4 DMD DMTN DMXL2 DNAJA3 DNAJC5 DNAJC6 DNER DNM1 DNM1L DNM2 DNM3 DPYSL3 DTNA DTNBP1 DUSP3 DYNLL2 EEA1 EEF1A2 EEF2 EFNB1 EFNB3 EGLN1 EIF2AK4 EIF2S1 EIF3A EIF3B EIF4A3 EIF4E EIF4EBP2 EIF4G1 ELAVL1 ENAH EPB41 EPB41L3 EPHA4 EPHB2 EPHB3 EPS15 EPS8 ERBIN ERC1 ERC2 EXOC3 EXOC4 EZR FABP5 FARP1 FBXL20 FBXO45 FCHSD2 FLNA FLOT1 FLOT2 FMR1 FRRS1L FXR1 FYN FZD3 GABARAP GABBR1 GABBR2 GABRA3 GABRB3 GAK GAP43 GDI2 GFAP GIPC1 GIT1 GLS GLUL GNAI1 GNAI2 GNB5 GNPAT GOPC GPC1 GPC4 GPC6 GPHN GPM6A GRIA1 GRIA2 GRIA3 GRID1 GRIK3 GRIP1 GRIPAP1 GRM3 GRM5 GSK3A GSK3B HIP1 HIP1R HNRNPD HNRNPH2 HOMER1 HOMER3 HPCA HRAS HTT IGSF21 INA INS IQSEC2 ITGB1 ITSN1 KALRN KCNAB2 KCTD12 KIF1A KIF1B KIF5A KIF5B KLC1 KPNA1 KPNA2 KRAS L1CAM LAMA5 LAMP1 LGALS3 LGMN LIN7A LIN7B LIN7C LRP4 LRP8 LRRC4B LRRN1 LYN MAGI2 MAP1A MAP1B MAP1LC3A MAP1S MAP2 MAP4 MAPK1 MAPK14 MAPT MECP2 MFF MINK1 MPDZ MPP2 MPST MSN MT-ND2 MT3 MTHFR MTMR2 MTOR MYH9 MYO5A NAPA NAPG NCDN NCK2 NCS1 NCSTN NDEL1 NDRG1 NDUFS7 NECTIN1 NEFL NEUROD2 NF1 NFASC NFIA NIPSNAP1 NISCH NLGN1 NLGN2 NLGN3 NLGN4X NOS1AP NOVA1 NPTN NPTXR NQO1 NRCAM NRGN NRP1 NRP2 NRXN1 NRXN2 NSF NTN1 NTRK2 NTRK3 NUMB OLFM1 OPHN1 PACSIN1 PACSIN2 PAFAH1B1 PAIP2 PAK2 PAK3 PAK5 PALM PARK7 PCDHB15 PCDHB2 PCLO PDCD6IP PDE2A PDE4B PDLIM5 PDPK1 PDZD11 PFN1 PFN2 PGRMC1 PHB2 PHF24 PI4K2A PICALM PICK1 PIN1 PIP5K1C PLA2G6 PLAA PLCB1 PLCB3 PLCG1 PLCL1 PLCL2 PLEKHA5 PLP1 PORCN PPFIA1 PPFIA2 PPFIA3 PPM1H PPP1CA PPP1CC PPP1R1B PPP1R9B PPP2CA PPP2R1A PPP2R2A PPP3CA PPP3CB PPP3CC PPT1 PREPL PRKAR1A PRKAR2B PRKCE PRKCG PRKCI PRNP PRRT1 PRRT2 PSD PSD2 PSD3 PSEN1 PSMA3 PSMA7 PSMC4 PSMC5 PTEN PTK2 PTK2B PTN PTPRA PTPRD PTPRF PTPRO PTPRS PTPRZ1 PURA PXK QKI RAB11B RAB18 RAB21 RAB29 RAB2B RAB33B RAB35 RAB39B RAB3A RAB3B RAB3C RAB3GAP1 RAB4A RAB5A RAB5B RAB5C RAB6B RAB8A RAB8B RABAC1 RAC1 RAC3 RAP1A RAPGEF2 RELA RHEB RHOA ROBO2 ROCK1 ROGDI RPH3A RPL10A RPL12 RPL14 RPL19 RPL22 RPL23 RPL24 RPL30 RPL38 RPL6 RPL7 RPL8 RPLP0 RPS13 RPS14 RPS18 RPS19 RPS2 RPS20 RPS21 RPS23 RPS25 RPS27 RPS3 RPS3A RPS4X RPS6KB1 RPS9 RTN3 RTN4 S100B SARM1 SCAMP1 SCAMP5 SCGN SCRIB SDCBP SDK2 SEC22B SEPTIN11 SEPTIN3 SEPTIN5 SERPINE2 SEZ6L SGTA SH3GL1 SH3GL2 SH3KBP1 SHANK2 SIGMAR1 SLC12A4 SLC12A5 SLC16A1 SLC16A3 SLC17A5 SLC17A6 SLC17A7 SLC1A2 SLC1A3 SLC1A4 SLC29A1 SLC30A1 SLC32A1 SLC4A7 SLC6A17 SLC8A1 SLC8A2 SLC9A6 SLIT1 SLITRK1 SNAP25 SNAP29 SNAPIN SNCA SNCB SNCG SNTB1 SNTB2 SNX27 SOS1 SPARC SPARCL1 SPART SPOCK1 SPOCK2 SPTBN1 SPTBN2 SQSTM1 SRC SRCIN1 SRGAP2 SST STAT3 STAU1 STON2 STRN STX1A STX1B STX4 STX6 STX7 STXBP1 STXBP3 SUMO1 SV2A SYAP1 SYBU SYN1 SYN2 SYN3 SYNE1 SYNGAP1 SYNGR1 SYNGR3 SYNJ1 SYNPR SYP SYPL1 SYT1 SYT11 SYT4 SYT5 SYT7 THBS2 TLN2 TMOD2 TMUB1 TNC TNIK TNR TOR1A TPBG TRAPPC4 TRIM46 TRIM9 TSC1 TSC2 TTYH1 TUBA1A TUBB TUBB2B TUFM UBE2V2 UNC119 UNC13B USP14 USP46 USP8 UTRN VAMP2 VAMP3 VAMP4 VAMP7 VCP VDAC1 VDAC2 VDAC3 VGF VPS18 VPS35 VPS45 VTI1A VTI1B WASF1 WASF2 WASF3 WDR7 WFS1 WNT5A WNT7A WNT7B XRN1 YES1 YWHAE YWHAG YWHAH YWHAQ YWHAZ ZDHHC17 ZMYND8 ZNRF1 ZNRF2
Column: mmc3.xlsx-synaptic_proteins-Gene_Name
Caption: function, and included synaptic transmission, neurotransmitter secretion, and vesicle-mediated transport (Figures 5E and 5F; **Table S3**)  Table S3. Summary of the Quantitative Proteomic Data—A Subset of Synaptic-Related Proteins

Paper: PMC7363942
